Source: Rummagene, which extracts columns of genes from supplementary tables. Genes are given as human symbols even where the study used another organism, and not in the table's order.

Genes (98): SNCG, HBE1, MARCKS, MAP1B, COXFA4, GYPE, CCNA2, FOS, HBZ, VCAN, PFDN4, MT-ND1, PRDX2, HBM, HBG1, HBA1, NICOL1, BEX1, PDCD10, ID2, UQCR11, ANP32B, SCD, MLLT11, EIF4G2, HSP90B1, NUF2, HNRNPD, BOLA3, MT2A, TOP2A, FTL, LUM, MRPL14, TUBB2B, ZFP36L1, H3-3B, PPIG, SMC4, GYPA, HSPA5, HBQ1, NDUFB8, COX17, SMIM1, CCNB1, LAMTOR2, TMSB10, DDX17, DYNC1I2, HSP90AA1, HNRNPU, GYPB, STMN2, ATP5MK, SLC25A37, XPO1, RAD21, FTH1, HBG2, GYPC, MGST3, AHSP, QKI, LAPTM4A, TMSB4X, CD24, HBA2, SOX11, NEFL, UROD, PRTG, ENAH, CALM2, SFPQ, SLC25A39, BCAT1, BRK1, TUBA1A, NDUFA5, COX7B, STMN1, GAP43, MT1G, CRABP1, TMEM14C, NDUFB3, BLOC1S1, ATP5IF1, BLVRB, SNCA, TAGLN3, EEF1A1, NAP1L1, MT1X, EIF3A, COX7A2, SRSF6
Column: 41593_2020_794_MOESM3_ESM.xlsx-2_Whole_Brain_Clustering_Areas-Unnamed_70
Caption: Supplementary Tables 1–12

Genes (1389): PRDX6, SEC23A, SYNCRIP, GAS1, HYLS1, HSP90AA1, LASP1, MBIP, NUDT21, HMBS, EIF4G2, RB1, AP3S1, RPL23, KDM5B, ESAM, SERPINE2, NUP160, UHMK1, TCERG1, ALCAM, SDF2L1, NUSAP1, RAB31, CCNG2, HNRNPC, DOCK7, RBMS1, INPP5F, INSIG2, ARID3A, RBBP6, PCDH7, FIGN, POLR1D, KDELR2, IVNS1ABP, GPX8, DDX46, CDC20, PPP4R3A, MRPL16, IGFBP2, ANP32B, DLK1, PHB1, KIF5B, MSL1, PRTG, ZEB1, AK4, EIF3F, UBE2B, RNF2, YME1L1, GYPA, TNPO1, ZNF664, HBE1, ZNG1E, UNC119B, CRKL, ROCK1, KNL1, ARIH1, YES1, CBFB, BOLA3, PDIA4, ALDH1A3, BCL2L1, CLDN6, SLC25A3, KARS1, PPP3CB, H3-3B, PTCH1, FOSB, LDB2, CALR, DNAJB1, APOE, SP3, SNCA, KIF20B, HNRNPL, TLE5, TWIST1, PPP1R15A, FTH1, CLIC1, NKTR, IRS2, MT1X, ZC3H11A, CBX5, MAPK1, EIF4G1, NASP, HNRNPAB, PCDH17, ZC3H7A, RPS2, LSM14A, ACTB, UBC, PROSER1, GPI, COL5A2, RAC1, POLR2E, CERS6, AMFR, SPRY1, ZNF92, MAP4K5, SCAF11, NREP, MDM4, TACSTD2, NPC2, ADNP2, NFKBIA, EIF2S3, CCDC85B, PTPN13, PEG10, ESRP1, AJUBA, WNK1, DCP2, APOLD1, TPD52L1, SIKE1, IFITM3, MIS18A, NPR3, INSIG1, DIP2B, EEF2, HSPA1A, UBE2J1, IGSF10, PAX6, SAR1A, HMGN5, CAP1, CDV3, RAB11FIP1, ID2, ACLY, CAPN2, PNN, MYLIP, RBM27, YWHAB, IGFBP4, PTTG1, ARID1B, HMGCR, MAL2, RCC2, STRBP, TSLIG3B, CRABP1, SMIM1, TNRC6B, LIFR, NUAK2, FUS, BRD2, COL3A1, TCEAL9, CLCN3, KDM3A, ZBTB44, FRZB, FLRT2, GYPC, H2AJ, RHOC, METTL14, PNISR, CCDC80, CA2, ARHGAP5, MLLT11, DUSP5, UBE2C, C6orf62, TBL1XR1, GNB4, A2M, SYNC, BNIP2, ARHGAP28, PNRC2, FRAS1, NBN, PAWR, EDEM1, CENPF, DIP2C, PGM2, SOX2, SOSTDC1, SGK1, GJC1, RYBP, GOLGB1, HBA2, VAMP5, TEAD1, STC1, YTHDF2, DUSP1, MYL6, MYDGF, XPO1, NAA20, KTN1, MAZ, TIMP1, UHRF1, B2M, RAB1A, MYEF2, LSM8, PRKCSH, YWHAG, H2BC21, ACSL3, CHD4, CASC3, PARD6B, IARS1, TFPI, FBN2, CCDC88C, NSA2, ZCCHC3, ADAR, CXCL14, PRDX2, GYPE, SESTD1, KPNB1, YY1, CD164, TNKS2, CYFIP1, DLX5, MEST, CYSTM1, ODC1, AZIN1, VCL, FECH, FOXD1, MSN, SRGAP2C, HBG1, CCNA2, MYC, PPIG, C1orf56, EPB41L2, ESF1, TOMM20, IRX2, YWHAZ, S100A6, FLNA, EFNA1, DNAJC10, MARCKSL1, CAPZB, PAK2, DSG2, PREPL, ITM2B, HDGF, ARHGEF12, ERO1A, RSF1, GNG11, NFATC3, SPCS3, UGCG, WWTR1, CFL1, CDK17, SFRP1, RGCC, EIF4A2, CHD2, KAT7, RHOB, DHCR24, IGSF3, PIM1, ARMCX2, RDX, RAB13, CTTN, SOWAHC, RPL14, RPL3, ZNHIT1, MIMS2, PTPN11, HSPD1, NEDD4L, NDUFS1, RANBP9, SERINC1, PTEN, LRP2, PDLIM1, PXN, ALDH9A1, GLOD4, MRPL14, TCF12, CDC42SE1, PICALM, PTPRS, RNF7, MT-ND5, ADGRA3, CNOT9, PRKDC, SLC2A3, RAP1A, LPP, ATF2, IGFBP5, DR1, MAPK6, MTPN, UTRN, CDS1, SYNE2, LRIG3, FOXG1, SNAPC1, CDCA7L, TMSB4X, TCAF1, PRKCI, PTGFRN, TMEM245, EIF3E, PBK, DYNLL2, SOX7, SMG7, AHSP, ACVR2A, MT-CYB, IFRD1, HYCC1, TMPO, DUSP6, DNAJC2, PHLDA1, CCNB1, KPNA2, GNAS, ACTR10, PEAR1, CKS2, GYPB, MICOS10, ANXA6, ARL4A, GATA3, SKP2, GNAI3, WBP11, NRIP1, TSC22D2, SND1, RPN1, PHF3, RAB3GAP2, HDLBP, TRIB2, MAP1B, SALL2, ATP1B1, MIS18BP1, MED13L, MEF2A, SLC44A1, BZW1, GFM1, RAD50, COLEC12, SPRED2, TMBIM6, UPF3B, AUTS2, KLF10, SP8, NHSL2, TFAP2C, RPL15, CDH11, RTN4, PKP4, EP300, TMSB10, SUCO, DLGAP5, STT3B, SNAI2, HIPK1, CDH5, ZSWIM6, RPL10A, LAMC1, ABI1, ATP5IF1, MFGE8, BGN, LAPTM4B, PBX3, TEAD2, PATZ1, RPS27A, CDC42, HIPK2, ZFP62, LAMB1, NUF2, PRRC2C, SH3GLB2, FEM1C, HBM, CENPA, CALM2, TRIB1, CELF1, BAZ1B, ATRX, DAPK1, LIN28A, BMP4, SNCG, TRPM7, C1orf54, PCF11, NFAT5, JAG1, DDX17, CCDC50, RPA1, NFKBIZ, KIDINS220, NOP53, TSTD1, TRIM33, LRRC75A, IER5, FEZF1, F11R, SPRY2, MEF2C, ARMC1, SOX9, UBE2Q1, EGR1, CALCRL, MFN2, CALD1, IGDCC3, BCAT1, ZNF281, ITGAV, GRHL1, KLHL5, NLN, WDR26, PBRM1, COL4A2, SPTBN1, GNAQ, ACTN1, LAMA4, C1GALT1, IER3, ADD3, MT-ND4, GANAB, CLDN3, ABRACL, SMAD4, SLC35F5, HHEX, TMEM14C, GJA1, CHSY1, SLC38A1, LMO4, BMPR2, ATP6V1A, SPARC, PDE4D, TENM3, RSRC2, GNB1, RAB6A, GMCL1, EZR, NPLOC4, TSC22D3, TCOF1, GSE1, MIF, RHEB, DYRK1A, JADE1, SMARCC1, H2AC25, TAF5L, SCAF8, RPL29, GCNT2, DSP, NR2F2, SNRNP200, EPCAM, RBM15B, NID1, ANAPC16, RPL12, METTL9, WDR1, PPP1R8, LBR, SEC11A, WDR82, MAP1LC3B, YLPM1, RHOA, CEP120, NEDD9, HPGD, TOMM5, IL17RD, CDH2, FOXP1, PPP2CB, DLX6, CCK, TPT1, AHCY, STRA6, HNRNPA3, KCMF1, NUAK1, SORL1, DAB2, GGCT, EPHB3, STON2, ANKRD28, POU2F1, RFTN2, AMOTL2, KHSRP, MBTPS1, ZFAND5, LATS2, SIN3A, CADM1, ANKRD37, LPAR6, SELENOP, PBX1, VMA21, RECQL, EYA2, HSP90B1, MYO19, STARD4, FNDC3B, IPO11, SF3B5, CHMP2B, MB21D2, RFC1, KDM1A, CTCF, ADAM10, HMGB2, STK24, EFNB2, PPP1R15B, SRSF11, POGZ, ARF6, POLR1F, VAPA, S100A10, DSC2, TSPAN13, NFATC2IP, OSBPL8, STMN1, EXOSC6, ELF3, DDX21, MEIS1, HNRNPM, MSI2, TES, NUP58, NAV1, SLC2A1, TRIM24, CAND1, BTG1, SF3B1, CCDC6, VEZF1, CD47, SRSF2, TAB2, FKBP1A, PPIP5K2, SLC44A2, ADNP, CHTOP, ARID1A, SAV1, HMGA2, HDAC2, TMED10, BBX, TUBB4B, TMEM50A, LUM, DMTF1, ARHGAP29, SLC19A2, IL6ST, FUBP1, ERRFI1, ATP2C1, MAP2K1, KIF23, B4GALT5, SMAGP, YAP1, EMX2, LPIN1, PSMD10, MXI1, PODXL, SLC4A1, TCF7L2, HSPA5, CSNK2A2, COXFA4, DLX3, SRRM2, EML4, PCBP1, CNOT1, TCF4, TPR, RANBP2, HNRNPR, HMGA1, HERPUD1, ARL4C, GNAI1, GPCPD1, TUFT1, KITLG, CEP170, MT-ND1, PTPRM, SOX11, SOCS3, MLLT10, POMP, LRRN1, PCBP2, RND3, NIPBL, MYO1B, STOM, NRAS, ASPH, WDR43, CTHRC1, ENAH, S100A16, ATP6V1G1, KMT2E, PRPF40A, KRT8, HEY1, PDS5A, TNFAIP3, TOP2A, AGO2, GTF2I, ZNF503, SATB1, RFX3, NET1, CSNK1D, TOP2B, TPM2, VCP, SFRP2, VEZT, CYB5A, RNF11, MAD2L1, LIMS1, SEC63, RASGRP3, SLC25A36, ATXN7L3B, THUMPD1, CRABP2, TMEM14B, FGFR1, RBM26, APP, ANXA3, NF1, GPX1, REPS1, UBE2H, MT-CO2, RIF1, ELK3, PPP1R12A, POGLUT3, RASGEF1B, PHIP, PLS3, HNRNPU, NUP205, SPTAN1, FAM43A, SCD, ATP5F1D, NR1D2, ATP2B1, H3-3A, KIF11, CD46, PERP, DNAJB9, BLVRB, HNRNPA1L2, MYH9, DHX30, EMCN, LIMCH1, HEMGN, ENC1, RHOBTB3, SPOPL, RPL4, FERMT2, ANAPC1, YPEL5, DIAPH3, RBM15, TCF3, HOOK1, CPD, RBBP4, RAP1B, EAF1, FOXC1, MPZL1, DNAJC1, GLRX5, ATXN2, HES1, SUN1, CWC27, OGA, SERPINH1, PATJ, ITM2A, AHDC1, RPS5, PXDN, SH3RF1, RCN2, KRR1, KLF3, DAZAP1, UCHL1, FOSL2, RPL9, FXR1, EIF3L, CD99, SLC16A9, KANSL3, TUBB2B, CHEK1, XPOT, INSR, MGST2, MT-CO1, CD63, DEPDC1, ZBTB1, PEA15, FGF9, MCL1, RLIG1, TPBG, DNMT1, MTF2, NUCLEOLIN, ETS2, CNN2, MAST4, WSB1, GRB10, ARHGAP11A, IGF2BP2, RGS5, TM9SF3, KLF2, PABPC1, CASP2, CTBP1, TPM3, RPS12, SHC1, SIX1, MARCKS, DDAH1, REST, EIF1AX, PRSS8, PPIB, RCBTB2, NAB1, SEC14L1, OTX2, ANXA2, PTPRG, MYO10, ANKRD11, TMEM123, CDC5L, ACTN4, TLNRD1, CKAP5, SET, RBM47, WDR45B, ZNF286A, PM20D2, ATP5PB, HNRNPF, COL4A1, CCDC14, CHAMP1, AGFG1, FN1, CDK1, FYTTD1, AGO1, DDX5, RPL39, LRATD2, NPY, USP16, LRBA, LMAN1, EBPL, U2SURP, NECTIN2, PCDH9, ATP2A2, C1orf198, HMGN1, JCAD, ETS1, SLC25A39, USP1, EDN1, MAMDC2, COL18A1, ANXA1, NR2F1, PKP2, MGST3, ATXN7, TRA2B, TUBB6, CD81, CEBPG, TMOD3, LY6E, CAV2, NBEAL1, CCND2, MYO6, CHORDC1, RPL5, EIF2AK3, PRCP, AP2M1, LUC7L3, ZFP36, FLT1, TAX1BP1, PLK2, RNF138, LAPTM4A, KLF4, JUP, CXCL3, LGALS1, CHMP5, PPP1R14B, MMD, SMAD3, CUL4A, SLC16A1, DHX33, EIF4B, DCBLD2, MAP4K4, CTBP2, IPO5, NOTCH1, CDK2, DMRTA1, ITGB1, FRYL, SFPQ, TPM4, DEK, UBQLN1, CTNNB1, ARPC5L, PIMREG, ATP5MC1, HNRNPUL2, MBNL2, F2R, RPL41, RPS9, DMRT3, ZNF521, NOC2L, HLA-E, PRPF38B, PPP4R2, BSG, DMRTA2, GAB2, VEGFA, DNAJB11, SNX5, STMN2, TGIF2, DIAPH2, RAMP2, RALB, BPTF, NCALD, PDK1, WRNIP1, NCSTN, RFWD3, NONO, RAB11FIP4, RUVBL1, MCM3, UBE2K, DHX9, S100A13, PABPC4, SLITRK4, ARPC2, NUP210, SDCBP, JUND, BRD4, ACTR2, H4C3, TIMM23B, KLF6, CARD8, USP22, PTPRF, PTN, MYH10, ZNF770, AFDN, IPO7, SESN3, COPB1, HBG2, YTHDC1, CDH3, ZNF711, DPYSL3, AKAP12, SLC25A5, XRN2, MTMR2, EIF5A, SHISA2, OTUD4, JUNB, PTP4A2, HBA1, WEE1, MIB1, ZMIZ1, KLF5, PFKFB3, BCOR, MGST1, ITM2C, ATF4, MECOM, UQCR11, BRI3, VPS29, ZFP36L1, CLDN7, TUSC3, HIF1A, QSOX1, RRM2, PIM3, P4HB, PKN2, FSCN1, LRRC1, GLUL, CDKN3, UBE2R2, PLXNB1, CHD7, COX5B, ASAP1, UROD, EIF5B, FZD7, WAC, USP7, TXNRD1, MORF4L1, PTBP1, LYPLA2, YBX3, RGS10, HAPSTR1, VIM, LBH, KIAA1586, JMJD1C, PHF10, ETV5, UBE2T, CDKN1B, PELI1, NOL4L, ALS2, CS, TOP1, PABPN1, SREK1, TBC1D1, IQGAP1, PPP1CB, GLI3, CLIC4, RNF44, BCAS2, MIDN, SYDE2, HAPLN1, SIX3, SSBP3, RBBP5, CACYBP, MYL12B, IER5L, RAB21, EIF1, NUCKS1, FAM168B, SOX4, DDX3X, LTBP1, EIF4A1, SPC25, FSTL1, CCND1, NUDT3, CD36, ATP5F1B, CUL3, PDCD6IP, SOD2, RNF144A, COX7B, DLG1, CAPRIN1, RAD21, FOS, HK2, ZFHX3, SPINT2, SOCS5, TIMP3, PEG3, FTL, TM9SF2, GCC2, NPM3, VCAN, BCAM, SMC3, WASF2, AHCYL1, TNFRSF10D, PTPN12, CCT4, RBFOX2, EEF1A1, HNRNPA1, NUMA1, KLHDC10, SLC25A37, TUBA1B, RBM25, GPC4, SNRK, IGF1R, B4GALT3, DDX3Y, RLIM, MORF4L2, TTYH3, GMFG, ELOVL5, RAB11A, COL1A2, CHCHD2, SLC71A1, ARF3, SRSF4, BZW2, RPS10, SSR1, ZNF148, MSX1, PTBP3, RPL18A, FZD5, MT-ND2, DICER1, ANKIB1, CLDN4, UFM1, ARGLU1, PFDN4, GSTO1, S100A11, ZNF207, MT2A, EPC1, TFAP2A, PFN1, GOLIM4, NEK9, KDR, SERTAD2, BEX1, KIT, CALM1, ZNF581, TPX2, ASPM, SPIN1, DMKN, CXCL2, DROSHA, ANAPC10, OCIAD2, ADGRL2, LMO3, CCL2, PNRC1, PDGFA, MT1G, ZDHHC20, SUZ12, H1-0, LGR4, KHDRBS1, MAN2A1, CTNND1, GPC3, SNX3, BACH1, IER2, AKAP9, CCN2, SH3GLB1, SALL4, ITGB5, TP53BP2, PCSK5, HNRNPD, TRIM71, PLEKHG1, MYL12A, ZFAND6, NID2, BMP2, CCNI, AFF4, PRRC2B, DST, KPNA3, DHTKD1, FOXO1, SLTM, IRF2BP2, FREM2, DLC1, MT-CO3, TUG1, PLK4, UBP1, ASAH1, PSAT1, RPSA, AP1M2, TJP2, EIF3A, LEF1, FMR1, ERBB3, MEX3C, NELL2, CAPZA1, PARP1, SF3B3, CD24, IQGAP2, STX16, NAP1L1, COL2A1, ACTR3, FOXJ3, FBXO11, ZNF217, APLP2, ALDH1A1, NPEPPS, SYPL1, ATP1A1, FOXN3, G3BP2, FBLN1, PDGFC, QKI, SMPD4, GAPVD1, ACSS3, CLTC, CDH1, ACTG1, SAT1, FBL, FAM107B, PDCD10, COX17, PDIA6, POU3F2, ZNF326, PPP2R2B, KRT19, FBXO45, RNF5, WFDC2, STC2, PTPN14, MIDEAS, TPM1, RMND5A, ARL6IP1, LIG3, PAXBP1, MACF1, SOX12, PRKAR1A, CBLL1, STAT1, CGGBP1, TIMM10, ZIC1, DYNC1H1, LRRC58, PLXND1, NCKAP1, IST1, SPTSSA, SETD5, HBZ, ARL5B, LNX1, MCAM, H1-10, TUBA1A, THAP12, RPL28, CCAR1, ILF3, CCNL1, UBE3A, SLC38A2, GOLGA4, FOXO3, TLK2, MT-ATP6, ID1, MYADM, VAMP8, PGK1, ANLN, ZFP36L2, SMC4, STAU1, CANX, DNMBP, COPB2, NAA50, CCNB2, ZBTB10, ZC3H15, MKI67, DHFR, RNF139, TTC28, FLI1, LMNB2, ID4, KRT18, RPS8, CSNK1E, PUM1, DDB1, MAP4K3, PLVAP, HSPH1, DHX40, LDLR, PSMD1, GOLPH3, BAZ2A, NSD2, KPNA4, TJP1, FZD3, PPP2R5C, MEIS2, CDC27, KLHL24, ZNF24, ZFHX4, CYP1B1, NAMPT
Column: 41593_2020_794_MOESM3_ESM.xlsx-3_Whole_Brain_Clustering_Indiv-Unnamed_6
Caption: Supplementary Tables 1–12

Genes (1015): TIFA, GNB3, PBX1, GMNN, JUNB, GPX4, IGDCC3, PRKAR1A, PNMA8B, TAOK3, TMX4, CHL1, LAPTM4A, EFNA5, CXCR4, FGF13, CENPF, PHYHIPL, CADM2, SNRPN, DCX, PODXL2, SEC11C, SHROOM3, CCDC184, PCDH11X, CDCA7L, ZFP36L2, TUT4, IER2, EBF3, NALF1, EIF4A2, RUFY3, EEF1G, MFAP2, PTPRZ1, PTP4A1, GLI3, G3BP1, FRMD4A, CDO1, PPA1, NKAIN4, GATA3, GRIA4, FNBP1L, EFHD1, MYCBP2, SUMO2, KLHDC8A, HELLS, CD24, NR2F2, FGFBP3, NEUROD2, FGFR3, PSMD14, IFRD1, SPOCK1, TSPO, TOP2A, ZNF24, SDC2, ETV1, NCAM1, CD63, ID3, USP11, CENPH, GPC3, DCBLD2, KLHDC10, SPAG9, VCAN, ZFP36L1, LDHB, EN1, SP9, PSAT1, WNT3, HMGB2, PTH2, CDH6, PHLPP1, CCNB1, FZD3, MAP1B, MAGED1, NAP1L3, PDYN, NKX2-1, ASIC4, SCN3A, MAP2, RAB3A, CCNL1, INA, CRMP1, EMX2, DNER, RORB, CCND2, HJURP, NXPH4, RCN1, SORCS2, OTP, SOX5, TAGLN3, BTG2, HSPA1A, NETO2, HSPD1, FEZ1, CEP15, PLIN2, ROBO1, MYT1L, UCHL1, SLC1A3, SELENOT, BCL11A, ODC1, EIF4G2, MT-CO2, SELENOP, NKD1, RPA3, PLS3, TSHZ2, PRPF40A, RCAN2, LOXL1, TTC9B, NEUROD1, PAX6, UBL3, CNTLN, TFDP2, GOLGA8B, PKM, LHX5, GADD45B, MAPK10, CNPY1, IGF2BP2, LSM4, NREP, EPHA7, MAGEH1, SRSF7, DENND1B, LMO1, RPL22L1, PLPP3, EMX1, PCBD1, PTPRA, KCTD1, LIX1, TMOD2, PCDH17, PTPN5, P4HTM, C1QTNF4, NSG1, SARAF, H1-1, HSPA5, CFAP298, DMBX1, NLRP1, LUC7L3, MKI67, CAMKV, PEG3, HMX2, NRP2, HSPH1, NPDC1, RFTN1, HOXA5, RGS2, ZWINT, SERINC1, DZIP3, STMN4, NFIC, GNL3, OCIAD2, CRYBG3, PCLAF, NTS, TRH, TFAP2B, STMN1, NUDT1, SIM1, NFIB, NUSAP1, BCAN, MIS18BP1, ZNF608, CRYAB, H2AZ2, PLAGL1, SCG2, HBA1, DLX6, ITM2C, CCDC152, ANP32E, BCHE, HIP1R, GAD1, RRAGB, DUSP26, CALD1, PLD3, MATCAP1, CADM1, PLP1, DPYSL3, MCAM, B3GAT2, TCIM, BLCAP, SV2A, SH3RF1, RPS18, TOX2, PAX7, ZIC1, CXADR, PTGER3, PDPN, MLLT3, GNG8, PTN, ZFHX4, CLCN3, PTMS, HBA2, RPS17, TMPO, HMGN5, AFF3, PAICS, DLX2, TUBB3, KIFAP3, ALCAM, SMC2, H2AC6, GDAP1, CHST1, HSPE1, PCP4, CA10, PHLDA1, PHACTR1, UBE2E2, RIPOR2, NDST3, PHTF1, FZD8, ARL4A, FBL, MLLT11, ATP5MGL, MORF4L1, SPRY1, TAC1, CACNA2D1, CDK5R1, CMBL, ATP1A3, CDC42BPA, ACTR3B, TNRC6B, TPM1, AKR1C2, FBXO5, SALL1, RGMB, EGLN3, PNMA8A, KIF20B, MSI1, ABCA5, SCG3, PFN2, RNF139, CHD3, BHLHE22, PCDH9, DMRT3, BEX5, SFRP1, H1-2, RTP5, FAT3, RHOB, JPH4, VSTM2A, NEFL, CHMP2B, HOXB5, FAM241B, NR2F1, SERTAD4, TLE5, DUT, HOXA3, SRGAP3, HDAC9, KIZ, QKI, CHGB, LRRC7, SQLE, PLK1, RPS20, DICER1, DLX5, GGH, MGST1, GNG3, ITGB8, CD200, BZW2, ECEL1, BAZ1A, RNF220, LRRC58, DHFR, PNMA2, GPC4, RHEB, CSRNP3, MTUS1, DYNC1I2, ENO1, RRM2, FLVCR1, NRXN1, MEIS1, PRXL2A, KCNMA1, CD47, MCM7, RAD23B, MCM3, RFX3, TPBG, SLITRK6, DMRTA2, SEC62, CELF4, CKAP2, EFNB2, SORBS2, PIM1, PGRMC1, RAB8B, INSM1, EPHA5, TENM2, RNF187, CCND1, DDX24, CA12, ANK2, PREPL, SHTN1, ISLR2, CNTN4, PCBP4, RRM1, AP2B1, SNCA, GRIA2, TENM3, UBE2E3, TMEM132A, CRABP1, HBE1, LRRC4C, RND3, MED4, ODF2L, HNRNPD, CCNB2, STMP1, OPTN, SNAP25, ANKRD36B, H2AZ1, PAIP2, RBFOX2, GADD45A, CDCA7, APP, SPTAN1, FGF14, TFAP2C, FOXP1, TPX2, ASPM, GPM6A, MAP6, C1orf53, SYNE2, NOTCH1, ARID4A, CBLN2, PAM, CDKN1C, ATP6V1G2, ANK3, CALM2, ATP6V0E1, ANP32B, TLE4, TFAP2D, OLIG3, DDIT4, LDHA, GNG2, NFIX, GABRB3, SAXO6, RAPGEF5, FHL1, FSTL5, SOX9, SRSF5, H1-3, PCSK1N, SRSF3, RPLP0, ARPC5, POU2F2, PRC1, EIF4A3, EGR1, CBX1, SERP2, PGM2L1, TMEM47, EOMES, IGSF10, GNAS, KCNQ3, BCAT1, MAB21L2, ST18, CHD5, GBX2, SOX14, SELENOW, CENPQ, PPP1R1B, SCD5, RSPO2, MAST4, NDN, MCM2, NOVA1, SLC4A8, HSPA6, RCN2, SOBP, FBLN1, VAMP2, CALB2, ALDOA, CCNA2, CCNG1, PEG10, EFNB1, KPNA2, MT-CYB, LEF1, AURKB, HMGN2, NPTXR, NPM1, CHEK1, GAD2, MAP7D2, ZNF385D, CITED2, NASP, AKT3, RIC3, CKS1B, SPARCL1, GRIN2B, MASP1, ARL4D, ADAMTS6, PIMREG, CSDE1, TUBA1A, NEUROD6, PHGDH, ROBO2, CXXC4, RORA, ANKS1B, SRI, TFAP2A, IFI44L, AHI1, CHAF1A, ELAVL1, CDC20, SLC38A1, MID1, SRRM3, GLCCI1, ZBTB18, BARHL1, CKB, SIX6, FEZF2, FOXP2, ZCCHC12, BRIX1, APC2, PTCH1, PDZRN4, CYP46A1, DAAM1, DNAJC1, CNBP, IVNS1ABP, GNG5, CPNE3, NSG2, FLRT3, NAV2, PRKACB, PLK2, MSH6, ASCL1, GRID2, SKIL, BUB3, BCL11B, PRKDC, DUSP1, CYB5D2, ARC, SCD, PALLD, MCM4, WDR6, ZNF254, CHN1, NFASC, AMER2, CDC42, TTC3, LTBP4, WLS, HSPB1, WSB1, BARHL2, RPL6, GTSE1, DUSP4, PIK3R1, NEFM, CTNNB1, RAB11FIP2, SCN3B, KLC1, CCSER1, STMN2, ADCYAP1, RPS15A, MAD2L1, HNRNPF, NTRK3, ATP1B1, BNIP3L, CADM3, HS6ST3, LRRN3, BNIP3, PTPRD, MEST, RPL7, C22orf42, CDH8, KSR2, TMEM38B, STXBP6, SOX6, TUBA1B, DEK, OTX2, NEGR1, TAL2, NRP1, ZEB2, RPS27L, NEDD9, MAP1LC3A, GLRX, PLCG2, FXYD6, HNRNPU, IDI1, MN1, SIX3, USP1, HSP90AA1, POU3F3, CNTNAP2, AKR1C1, GPC2, RPL12, HEY2, RPS15, RAB3C, DYNLL1, MDK, LHX9, SPATS2L, CDK1, PPDPF, PFN1, RPL5, LHX1, NICOL1, RPLP1, CDON, LAMP5, SCG5, FLNB, LHFPL6, RPL10A, OLA1, NUP93, DLX1, LRRC3B, SON, LMO4, ITGA2, PID1, CDKN1B, RTN1, RHBDD2, ETFB, PRPH, RAI14, CCN1, CNTNAP4, SBK1, GSTA4, ZNF503, UBE2C, FEZF1, NHLH1, NME4, TSPAN13, SLCO5A1, CHMP4B, ZIC5, TMSB15A, MT-ND3, C1GALT1, EEF1D, GAS1, TP53BP1, PGAM1, CENPV, CLYBL, DPYSL2, RASL11B, PRDX1, MT2A, TRIM24, PNRC1, SLF1, VIM, VAT1L, TERF2IP, SYT5, STOX1, POU3F4, MGST3, PDE4D, PAX2, H2AC14, TUBB2A, TAFA4, FEN1, H1-0, VSTM2L, YAP1, TTYH1, AFDN, GDAP1L1, MT-ND5, LYPD1, LDB2, MZT2B, ID4, DST, RPS2, PSME1, HMGA1, TBR1, WNK3, ANKRD6, SOX3, FDPS, ACTL6B, PLXNA2, VPS13C, EPHB3, LHX2, TGIF1, UHRF1, GNAI2, OTX1, S100A13, HSPA1B, FOXG1, TRIB2, VAX1, SHOX2, CELF3, ANP32A, JUN, SESN3, CHST10, COL9A3, CNTN2, SLC35F1, PCDH10, RIT2, SYT1, MEIS2, MYO10, HMGN3, MPPED2, PLEKHA5, ADD2, ATP6V0B, DBF4, S100A6, CSRP2, NRXN3, FOS, TOX3, DDAH2, IRX3, CSTB, SOX4, MRPL18, VRK1, ELAVL4, FILIP1, MCM5, ARX, TCEAL2, DOK5, ACTC1, LMNB1, PRPF19, RPL36A, TMEFF2, GDI1, H2AX, BTG3, RBP1, PLXNA1, EZR, MSI2, PHIP, CCN2, DLK1, IGFBP5, PKIA, NRXN2, CELF2, PPP1R17, CEP112, WNT2B, PBX3, SINHCAF, TCF4, PTTG1IP, UBE2T, GAPDH, HINT3, SNRPB, UBE2L6, SEZ6L2, NFIA, CREB5, ATP2B1, PCNA, DACH1, RPS7, TAGLN2, AP1S2, ZIC2, TRIM28, ANKRD36C, PDLIM1, CRYGD, CCNB1IP1, NEDD4L, PTTG1, MT-CO3, APOLD1, ANKRD36, SCN2A, HBG2, SRP14, POU3F2, RPL18A, AUTS2, GRIK3, RBFOX1, ESRRG, GNRH1, CLU, H4C3, LY6H, NOTCH3, ADCY1, ATF3, PRMT2, HOXB2, CEP170, SOX2, APLP1, ISL1, TAF4B, IRF2BP2, PCLO, CLMP, GGCT, ACAT2, HBG1, JUND, PPIA, FABP7, HES4, CIRBP, HOXB4, NFE2L2, H1-10, MAPT, ZFHX3, SCRT1, SLC3A2, TYMS, NEUROG2, SCN9A, ELAVL2, NAP1L1, ZIC4, TACC3, HOXB3, COX7A2, PLAG1, NHLH2, BEX1, RSPO3, CACYBP, ABAT, BASP1, ID2, TUBB2B, DNAJB1, GATA2, RALYL, HES6, TPI1, LMO3, GABARAP, TBCA, HMGA2, NTNG1, CELF5, SHH, TMSB4X, SMAD5, SNTG1, HEY1, HMGCS1, NES, EVL, PAX3, GPC1, FBXL17, CDK4, HMGB1, MYO1B, NPTX2, GLRA2, PTBP1, RUNX1T1, C17orf75, SYT4, SLC39A10, PPP1R9A, MT-ND4L, ARL6IP6, IGFBPL1, CCDC88A, NKX2-2, TCF3, DCT, GADD45G, ROBO3, RPL17, PPIL4, NNAT, ADGRV1, TCF7L2, MAB21L1, VEGFA, MEF2C, SEMA6A, ISYNA1, HIF3A, MCL1, SPARC, ITM2B, STXBP3, RFC1, ARHGAP21, PPP1R15A, SACS, ATAD2, TMEM123, GSTP1, THSD7A, H2BC5, DCLK2, SST, POU4F1, RND1, IRX2, NELL2, ZEB1, KITLG, MAPRE3, RPL41, AK1, KLHL35, GFRA1, CKS2, CNN3, RSRC1, VAT1, ZC2HC1A, SRGAP1, N4BP2, CA8, NTRK2, CENPE, DBI, HNRNPUL1, NTM, KIDINS220, HES1, TMSB10, MSMO1, PNCK, INTU, POU6F2, SRSF10, THRA, SMC4, GABPB2, SSBP4, RTN3, RPS8, FOSB, C1orf21, FABP5, FIGN, SLC8A1, ATAT1, B2M, SMS, CENPK, TMEM59L, TP53RK, REEP1, CENPW, GAP43, NCALD, CENPU, CSKMT, PTPRS, ARPP21, ATP5MC2, EBF1, NPY, TCF7L1, GINS2, PROX1, PPP2R2B
Column: 41593_2020_794_MOESM3_ESM.xlsx-4_DE_Across_Areas_By_Individual-Unnamed_6
Caption: Supplementary Tables 1–12

Paper: PMC8012207 (part 1 of 5)
